Gene lists read by software from the paper's tables and supplementary files (Rummagene). Names were converted to human gene symbols, whatever the organism studied; row order is not kept.

Genes (107): AADAT, ABCC2, ABCC4, ABCG2, ALOX5, ATP5PD, AXL, CCDC60, CDC42EP4, CEP112, CES1, CLCA4, CLDN23, CLMN, COL14A1, CUEDC1, CYP1A1, CYP24A1, CYP2B6, CYP4F8, DNMBP, DPP6, EDC3, EEIG2, FAM90A26, FARS2, FUNDC1, GLYAT, HEATR3, HEYL, HLA-G, IGSF5, IPO5, KIT, LCMT1, LNPEP, LNX2, MAGI2, MALRD1, MANBA, MGAM2, MGRN1, MOB3B, MRPL1, MYH9, OR10AG1, OR10S1, OR11A1, OR12D2, OR12D3, OR14J1, OR1D2, OR1L8, OR2B3, OR2J1, OR2J3, OR2M5, OR2W1, OR5AP2, OR5AS1, OR5C1, OR5F1, OR5M3, OR5M8, OR5T2, OR5V1, OR6C1, OR6C4, OR6C6, OR6C68, OR6C75, OR7E24, OR8H1, OR8I2, OR8K5, OR9G1, OR9G4, PI3, PIK3R5, PLCB4, POMC, PRKX, PROM1, PSMB5, RIMS1, RNF220, RYR3, SAMD3, SEMA4D, SEPTIN12, SLC39A11, SMN1, SORCS3, SPIRE2, SPP1, STK4, SUSD4, SYT13, TENT5A, TMEM215, UGT2B17, USH1G, VAV3, VTCN1, WBP2NL, ZDHHC9, ZMYND8
Column: 1471-2164-13-725-S3.xls-CNVR-Unnamed_10
Caption: CNV regions spanned more genes (Figure 2B, Additional file 2). The 259 CNVRs encompassed **3**  Additional file 3Gene contents of CNVRs  Click here for file

Genes (74): ALOX5, AXL, CCDC60, CEP290, CES1, CLMN, CUEDC1, CYP1A1, CYP2B6, CYP4F8, DNMBP, FARS2, HEATR3, HLA-G, IGSF5, IPO5, LCMT1, LNPEP, LNX2, MAGI2, MALRD1, MANBA, MOB3B, MRPL1, MYH9, OR10AG1, OR10S1, OR11A1, OR12D2, OR12D3, OR14J1, OR1D2, OR1L8, OR2B3, OR2J1, OR2J3, OR2M5, OR2W1, OR4C16, OR5AP2, OR5AS1, OR5C1, OR5F1, OR5M3, OR5M8, OR5T2, OR6C1, OR6C4, OR6C6, OR6C68, OR6C75, OR8H1, OR8I2, OR8K3, OR8K5, OR9G4, OR9G9, PI3, POMC, PRKX, PROM1, PSMB5, RIMS1, RYR3, SAMD3, SEMA4D, SORCS3, SPIRE2, SPP1, TMEM215, UGT2B17, USH1G, VAV3, VTCN1
Column: 1471-2164-13-725-S3.xls-CNVR-Unnamed_11
Caption: CNV regions spanned more genes (Figure 2B, Additional file 2). The 259 CNVRs encompassed **3**  Additional file 3Gene contents of CNVRs  Click here for file

Paper: PMC3573951
